Paper: PMC7200779
Source: Rummagene, which extracts columns of genes from supplementary tables. Genes are given as human symbols even where the study used another organism, and not in the table's order.

Column: 41419_2020_2535_MOESM13_ESM.xls-Sheet1-gene_id; 41419_2020_2535_MOESM13_ESM.xls-Sheet1-gene_name
Caption: Supplementary table 8
Genes (20): IL4R, CREB5, CCNE2, FGF9, THBS1, ITGB4, CDK6, EFNA1, NFKB1, PDGFA, SVEP1, IFNAR2, MYB, EFNA3, NR4A1, IL2RG, IRS1, ATF2, MAGI2, TSC2
